Source: Rummagene, which extracts columns of genes from supplementary tables. Genes are given as human symbols even where the study used another organism, and not in the table's order.

Genes (12): RB1, MYC, CCNE1, MET, EGFR, PTPRD, BCL2L2, TP53, JUN, PIK3CA, NKX2-1, PTEN
Column: oncoscience-01-0167.nxml--Aberration

Paper: PMC4128257
